Gene lists read by software from the paper's tables and supplementary files (Rummagene). Names were converted to human gene symbols, whatever the organism studied; row order is not kept.

Genes (7): IL22, IL10, MYC, VEGFA, BCL2, SOCS3, IL6
Column: thnov14p5492s1.pdf-0-Gene

Paper: PMC11413785
